Paper: PMC12087216
Source: Rummagene, which extracts columns of genes from supplementary tables. Genes are given as human symbols even where the study used another organism, and not in the table's order.

Column: 12883_2025_4068_MOESM1_ESM.pdf-0-Unnamed_0; 12883_2025_4068_MOESM1_ESM.pdf-0-ENTPD4
Genes (6): BST1, CXCL8, FPR1, IL1B, TLR2, TLR7

Column: 12883_2025_4068_MOESM3_ESM.xls-Gene-Medol_Gene
Genes (1907): AACS, AADAT, AASDH, AASS, ABCB1, ABCC1, ABCC10, ABCC2, ABCC9, ABCD4, ABCG1, ABHD17C, ABHD3, ABRA, ABRACL, ABTB2, ACAN, ACLY, ACP6, ACSL1, ACSL4, ACSL5, ACTA1, ACTA2, ACTC1, ACTG2, ACTL9, ACTN1, ACVR1C, ACVR2A, ADAM10, ADAM17, ADAM28, ADAM33, ADAMTS1, ADAMTS2, ADAMTSL3, ADARB1, ADAT1, ADAT2, ADCK2, ADCY5, ADCY6, ADCY9, ADGRB3, ADGRE1, ADGRF5, ADGRL3, ADH5, ADHFE1, ADIPOQ, ADIRF, ADORA2B, ADPGK, ADRA1A, ADRA1D, ADRA2C, AEBP1, AFAP1L2, AFG2B, AGA, AGO2, AGPAT5, AGTR1, AGTRAP, AHCY, AHI1, AHNAK, AHSA1, AIF1L, AIRE, AK4, AK9, AKAP1, AKAP5, AKAP6, AKAP9, AKNAD1, AKR7A2, AKT3, ALDH18A1, ALDH2, ALDH4A1, ALG1, ALG2, ALG8, ALKAL2, ALOX5, ALPK3, ALS2CL, ALX1, AMIGO3, AMPH, ANG, ANGPTL1, ANGPTL7, ANHX, ANKDD1A, ANKMY2, ANKRD22, ANKRD34C, ANKRD46, ANLN, AP1S1, AP3M2, APBB1IP, APEX1, APOA4, APOB, APOBEC2, APOBEC3B, APOL1, APOL6, APOLD1, AR, AREG, ARHGAP1, ARHGAP11A, ARHGAP11B, ARHGAP18, ARHGAP20, ARHGAP23, ARHGAP6, ARHGEF10L, ARHGEF17, ARHGEF25, ARHGEF9, ARID5A, ARIH2, ARL4C, ARL6IP4, ARMC9, ARMH1, ARPC1B, ARPC2, ARSB, ARSG, ART3, ASAH1, ASAP1, ASB1, ASB2, ASNS, ASPA, ASPM, ATF4, ATF6B, ATG4C, ATIC, ATM, ATOX1, ATP10D, ATP5F1C, ATP5MK, ATP5PF, ATP6V0E1, ATP6V1A, ATP6V1G1, ATP8A2, ATP8B4, ATR, ATRN, ATXN1, AURKA, AVIL, AVPI1, AVPR1A, AVPR2, AWAT1, B3GALT5, BACH2, BAG1, BAG3, BARD1, BAX, BBS5, BCDIN3D, BCHE, BCL2L12, BDNF, BEND4, BEND6, BEST4, BFSP2, BLK, BLMH, BLNK, BMP10, BMP2K, BOLL, BORA, BPIFB4, BRCA1, BRCA2, BRD3OS, BRI3BP, BST1, BTBD1, BTBD19, BTC, BTD, BTF3, BTN3A3, BUB1B, C11orf71, C14orf119, C16orf54, C16orf89, C19orf84, C1GALT1, C1QTNF7, C1QTNF9, C1S, C1orf53, C1orf54, C22orf23, C22orf42, C3AR1, C3orf62, C3orf70, C4A, C5, C5AR1, C5orf46, C6orf120, C6orf62, C8G, C8orf33, C8orf74, C8orf76, CA12, CA4, CAB39L, CABLES1, CABYR, CACNA1H, CACNA2D3, CACNB1, CALCB, CALR, CALU, CAMK2G, CAMLG, CAND2, CAP2, CAPN6, CAPNS2, CAPZA1, CARD16, CARD6, CARD8, CARNS1, CASC3, CASP1, CASP4, CASP5, CASQ2, CASS4, CAV3, CAVIN1, CBFB, CBR3, CBX7, CCDC102A, CCDC107, CCDC154, CCDC28A, CCDC3, CCDC6, CCDC77, CCDC82, CCL21, CCL26, CCL3, CCL4, CCN4, CCN5, CCNE2, CCR2, CCT7, CD101, CD1D, CD28, CD300LG, CD69, CD74, CD79A, CD80, CD81, CD83, CD96, CDC14B, CDC40, CDH11, CDH19, CDH2, CDIN1, CDK1, CDK2AP1, CDK7, CDKN2A, CDRT15, CDRT4, CDS1, CEACAM19, CELF2, CENPE, CENPK, CENPW, CEP43, CEP85L, CFAP43, CFAP96, CFB, CFI, CGNL1, CGREF1, CHEK2, CHL1, CHMP4A, CHRAC1, CHRDL1, CHRM2, CHST11, CHST15, CHST9, CHSY1, CHURC1, CIAO2A, CIAPIN1, CIDEA, CILP, CIMIP2B, CINP, CIRBP, CISD1, CKAP4, CKB, CKLF, CKMT2, CLDN22, CLDN7, CLDND2, CLEC2D, CLEC4A, CLEC5A, CLIC1, CLIC2, CLIC5, CLN5, CLN8, CLTC, CLYBL, CMKLR2, CMTM5, CNIH3, CNN1, CNR1, CNTN4, CNTNAP3, COA1, COBL, COCH, COG8, COL10A1, COL11A1, COL1A1, COL1A2, COL25A1, COL28A1, COL3A1, COL4A1, COL4A2, COL4A6, COL5A1, COL5A2, COL6A3, COL9A3, COMMD3, COMMD6, COMMD9, COPRS, COPS6, CORIN, CORO6, COX14, COX16, COX18, COX4I1, COX6C, COX7A1, COX7C, COXFA4, CPA2, CPD, CPE, CPEB1, CPED1, CPPED1, CPSF3, CPZ, CRBN, CREBL2, CREBRF, CREG1, CRIP1, CRIP2, CRLF1, CRLF3, CRLS1, CRTC3, CRYAB, CSDC2, CSDE1, CSF2RA, CSF2RB, CSNK1G2, CSNK1G3, CSPG4, CSRP1, CSRP2, CSTF3, CTAGE15, CTDSPL, CTHRC1, CTSS, CTSZ, CUL1, CUZD1, CX3CL1, CXCL1, CXCL8, CXCR3, CXCR4, CXXC4, CYB5R2, CYBC1, CYBRD1, CYFIP2, CYP26A1, CYP4F12, CYRIB, CYSTM1, CYTIP, CZIB, DAAM2, DAB2IP, DACT3, DAD1, DAG1, DAPL1, DAPP1, DARS1, DBNDD2, DCAF1, DCAF12, DCLK1, DCP2, DCTD, DCUN1D3, DDAH2, DDB2, DDIAS, DDX1, DDX24, DECR1, DENND1A, DERA, DES, DESI1, DEXI, DGCR2, DGCR6L, DGKG, DGUOK, DHRS7, DHRSX, DHX36, DIABLO, DKK1, DLST, DLX5, DMRT2, DMTN, DMXL2, DNAAF11, DNAAF3, DNAAF6, DNAI7, DNAJC12, DNAJC15, DNAJC6, DNASE1L1, DNMT1, DNTTIP2, DOCK10, DOCK3, DOCK8, DOK6, DONSON, DPYSL5, DRAM2, DRC4, DRG1, DRP2, DSP, DTNBP1, DTX3L, DUSP10, DUSP2, DUSP26, DUSP3, DUX1, DVL1, DYNC1LI2, DYNLL2, DYNLT1, ECHDC1, EDA, EDEM1, EDIL3, EEF2K, EFEMP1, EFHC1, EGR2, EGR4, EHD2, EIF2D, EIF3F, EIF3L, EIF4E2, EIF5B, ELMOD2, ELOVL6, EMC6, EMC7, EMX2, EN1, ENG, ENO1, ENO2, ENOX2, ENPEP, ENPP2, ENPP4, ENTPD3, ENTPD4, ENTR1, EPAS1, EPB41L3, EPB41L5, EPM2A, EPM2AIP1, ERCC2, ERCC6, ERMN, ERMP1, ERP27, ERP29, ERRFI1, ESD, ESM1, ESR1, ETV5, EVA1C, EVI2B, EVX1, EXOC7, EXT2, F10, FA2H, FABP3, FADS3, FAM117A, FAM131A, FAM168A, FAM168B, FAM171B, FAM184B, FAM20B, FAM217B, FAM228A, FAM228B, FANCI, FANK1, FAP, FARP1, FASLG, FASTKD1, FASTKD3, FAXC, FBLN7, FBXL13, FBXL2, FBXL22, FBXO10, FBXO21, FBXW4, FCGR2C, FCRL4, FGF13, FGF2, FGFBP3, FGFR1, FHL3, FHOD3, FIGN, FKBP10, FKBP14, FKBP4, FLNA, FLNC, FLRT1, FLVCR2, FLYWCH1, FMNL2, FMO2, FMO4, FN1, FNBP1, FNDC1, FOXB1, FOXF2, FOXK1, FOXO6, FOXRED2, FOXS1, FPGT-TNNI3K, FPR1, FREM1, FRMD3, FRRS1L, FST, FUT4, FZD2, FZD4, GABRA4, GAD1, GADD45G, GAL3ST2, GALNT1, GALNT12, GALNT15, GALNT17, GALNT18, GALNT5, GAMT, GAP43, GAPT, GAREM2, GARNL3, GBE1, GCLM, GCNT1, GDF10, GEMIN7, GFI1B, GFRA1, GGA1, GGCX, GGT6, GHRL, GIMAP2, GIMAP4, GINS1, GJA4, GJA9, GJB2, GK, GKAP1, GLB1L, GLCE, GLDN, GLI1, GLIS1, GLIS3, GLOD4, GLRX3, GLT8D1, GLUL, GMNC, GMPR, GNA11, GNAL, GPC3, GPER1, GPHRA, GPLD1, GPM6B, GPR137B, GPR137C, GPR155, GPR160, GPR17, GPR20, GPR21, GPR34, GPR35, GPR65, GPRC5C, GPX4, GPX7, GPX8, GRIA3, GRIN2C, GRIP2, GRK5, GRP, GSAP, GSG1, GSTM5, GSTZ1, GTF2E1, GTF2E2, GTF2I, GUCA1A, GUCY1A2, GXYLT1, GZMK, H2AJ, H2BC1, H2BC21, H3C1, H4C1, HAAO, HABP4, HACD3, HAPLN2, HAS2, HDAC5, HDDC2, HECW2, HENMT1, HERPUD1, HES4, HHEX, HIF3A, HIRA, HIVEP2, HLA-DOA, HLA-DPA1, HLA-DPB1, HLA-DRA, HMGB3, HMGN2, HOGA1, HOMER3, HOXA4, HOXB2, HOXC9, HOXD3, HOXD4, HOXD8, HPS3, HPSE2, HR, HRC, HRCT1, HRH3, HS2ST1, HSDL1, HSFX1, HSH2D, HSPA1L, HSPA4, HSPA5, HSPA8, HSPB6, HSPB7, HTR2A, HTRA1, HYI, HYPK, IAH1, IARS1, IARS2, IDH1, IDNK, IDO1, IFI44, IFNAR2, IFNGR2, IFNK, IFT20, IGFBP1, IGFBP2, IGFBPL1, IGIP, IGSF1, IGSF10, IK, IKZF3, IL10, IL10RB, IL12B, IL13, IL15, IL17B, IL18, IL1A, IL1B, IL1R1, IL1RAP, IL20RB, IL21R, IL33R, IMMP2L, INAVA, INKA2, INPP4A, INPP5A, INTS12, INTS8, INTU, INVS, IP6K2, IP6K3, IPO9, IQGAP2, IRAG1, IRF2BPL, IRF4, IRX2, IRX5, ITFG2, ITGA2, ITGA3, ITGA4, ITGA7, ITGA8, ITGB1BP2, ITIH1, ITIH3, ITIH4, ITLN1, ITPK1, ITPR1, ITPRIPL2, IVNS1ABP, IWS1, JAGN1, JAM3, KANK4, KATNB1, KBTBD12, KBTBD8, KCNA5, KCNAB1, KCNE2, KCNH7, KCNH8, KCNK3, KCNK6, KCNN4, KCP, KCTD10, KCTD15, KCTD5, KDELR3, KDM3A, KIAA1671, KIAA1958, KIF11, KIF1C, KIF21A, KIF4A, KIF6, KIRREL3, KIZ, KL, KLHL26, KLHL32, KLHL5, KLK10, KLRC3, KLRC4-KLRK1, KLRD1, KPNA5, KRT10, KRT14, KRT18, KRT19, KRT222, KRTAP1-1, KRTCAP2, L1CAM, LACTB, LAD1, LAMA5, LAMB1, LAP3, LATS2, LCK, LCLAT1, LCN10, LCN6, LCP2, LDAF1, LDB3, LDLRAD3, LDOC1, LEFTY1, LEPROTL1, LGALSL, LGI1, LGI2, LGMN, LGR6, LHFPL1, LIFR, LIG1, LIG3, LIMK1, LIMK2, LIMS2, LIN37, LINGO1, LIPH, LMAN1L, LMBRD1, LMF1, LMNTD2, LMOD1, LNPEP, LONRF1, LOX, LOXL3, LPAR5, LPIN1, LRGUK, LRRC1, LRRC10B, LRRC23, LRRC31, LRRC47, LRRC4B, LRRC75B, LRRC8D, LRRN3, LRRTM1, LSM4, LSMEM1, LVRN, LYN, LYNX1, LYPLA1, LYSET, LYSMD1, LYVE1, LYZ, MACROD2, MAD2L1, MAD2L2, MAGED1, MAGED2, MAGEE1, MAGI3, MAL, MAMLD1, MAMSTR, MAN1C1, MANEA, MANF, MAOA, MAP1B, MAP1LC3C, MAP2, MAP3K1, MAP3K4, MAPRE2, MAT2A, MCAM, MCOLN2, MCTP1, MCU, MCUB, MEIS1, MEOX1, MEX3B, MFAP4, MFAP5, MFGE8, MFHAS1, MFSD1, MGAT4C, MGST3, MIA, MICAL3, MICALL2, MICB, MID1, MIF, MIMS2, MINAR1, MIXL1, MKNK2, MKRN3, MKS1, MLF1, MLIP, MMP12, MMUT, MN1, MNAT1, MNDA, MOB2, MOB4, MOV10L1, MOXD1, MPDZ, MPHOSPH8, MPHOSPH9, MPL, MPP2, MPP7, MPRIP, MPZ, MPZL2, MR1, MRAP, MRAP2, MRGPRF, MRGPRX2, MRPL1, MRPL15, MRPL17, MRPL32, MRPS12, MRPS26, MRPS6, MRPS9, MS4A14, MS4A6E, MS4A7, MSRB3, MSX2, MTARC1, MTERF2, MTFR2, MTHFD1, MTRF1L, MTTP, MUSTN1, MXI1, MYCL, MYDGF, MYH11, MYL7, MYL9, MYO1C, MYO3A, MYO3B, MYO9A, MYOC, MYOCD, MYOM1, MYOT, MYOZ1, MYRIP, NAA40, NACC2, NALF1, NANOG, NASP, NAV3, NBEA, NBEAL1, NCBP2AS2, NCR1, NCS1, NDC1, NDUFA12, NDUFA2, NDUFAF2, NDUFB8, NDUFB9, NDUFC1, NDUFS1, NDUFS3, NDUFS5, NECTIN4, NEFH, NEGR1, NEXN, NFATC1, NFE2L3, NFIB, NFKBIE, NFU1, NGDN, NGEF, NHSL1, NIBAN1, NIT2, NKIRAS2, NLGN1, NLRP11, NLRP2, NLRP3, NMI, NMNAT2, NMNAT3, NMRK2, NOG, NOP53, NOP58, NPAS4, NPFFR2, NPTXR, NPY1R, NPY5R, NQO2, NR1H4, NR2E3, NR3C2, NRG2, NRIP2, NRP1, NRTN, NRXN3, NSA2, NSFL1C, NT5C3A, NT5C3B, NT5DC3, NTMT1, NTRK3, NUAK1, NUDT18, NUF2, NUP37, NXN, NXPH3, NXPH4, OAS2, OCA2, ODC1, ODF2L, OFD1, OGFOD2, OGFRL1, OIP5, OLR1, ONECUT2, OR10J1, OR12D2, OR13C4, OR51E1, ORMDL1, OSCAR, OSGIN2, OSMR, OSR2, OSTF1, OTOGL, OTUD7B, OTULIN, OXTR, P2RX1, P3H1, P3H2, P3H4, P4HA1, PABIR1, PACSIN3, PAG1, PAIP2B, PALB2, PAPSS1, PAPSS2, PARM1, PARP9, PBK, PCDH19, PCDH8, PCDHA10, PCDHGA3, PCDHGC4, PCF11, PCLO, PCP4, PCP4L1, PCTP, PCYT1A, PDCD2L, PDCL, PDE4D, PDE5A, PDE8B, PDGFRB, PDIA3, PDIA6, PDLIM7, PDSS1, PDZD9, PDZRN4, PEAR1, PEG10, PEX11B, PEX5, PFKM, PFKP, PGAM2, PGAP4, PGF, PHETA2, PHF13, PHGDH, PHKA1, PHLDA1, PHLDA3, PIGF, PIGM, PIGP, PIK3R1, PIP4K2C, PIP5K1B, PIR, PITPNB, PLCD1, PLD5, PLEK2, PLEKHG3, PLG, PLGLB2, PLGRKT, PLIN1, PLIN3, PLIN5, PLOD2, PLPBP, PLPP5, PLRG1, PLXDC1, PLXNB2, PMAIP1, PNCK, POLE2, POLQ, POLR1G, POLR3B, POP5, POSTN, POU6F1, POU6F2, PPEF1, PPFIA2, PPFIBP2, PPIB, PPIG, PPIL3, PPL, PPM1B, PPM1E, PPM1L, PPP1R12A, PPP1R14A, PPP1R14C, PPP1R1A, PPP1R3C, PPP1R9A, PPP2R5B, PRAP1, PRDM15, PRDM16, PRDX1, PRDX2, PRDX4, PRDX5, PREP, PRKAA2, PRLR, PRND, PROCR, PRORP, PRR5L, PRRT2, PRRX1, PRRX2, PRSS54, PRSS8, PRUNE2, PRXL2A, PSMA5, PSMB2, PSMC1, PSMC2, PSMD4, PSORS1C1, PSTPIP2, PTBP3, PTCH2, PTCHD1, PTGER2, PTGES3L, PTGFRN, PTGR3, PTK7, PTP4A3, PTPMT1, PTPN2, PTPN22, PTPN3, PTPRK, PTPRM, PTX3, PUS7L, PYCR1, PYGB, PYGL, PYGM, QPCT, QTGAL, QTMAN, R3HDM2, RAB11FIP2, RAB13, RAB25, RAB29, RAB31, RAB5B, RAB7B, RAB9B, RABGAP1, RABIF, RABL3, RACGAP1, RAD1, RAD51AP1, RADIL, RAF1, RAI14, RALB, RAMP1, RANGRF, RAP1B, RAP2B, RAPGEF2, RAPSN, RASGRP2, RASL11A, RASL12, RASSF3, RASSF6, RBM11, RBM15, RBM41, RBM45, RBMS2, RBP1, RBP4, RBP7, RBPMS, RBPMS2, RBX1, RC3H1, RCL1, RCSD1, RCVRN, RECK, REEP1, REEP5, RELN, REM1, REPS2, RERGL, RGL4, RGS19, RGS6, RHAG, RHBDL2, RILPL2, RIMKLB, RIMS3, RIOX1, RIPOR3, RMI1, RMI2, RNASE3, RNF112, RNF115, RNF135, RNF141, RNF144B, RNF145, RNF149, RNF150, RNF166, RNF169, RNF185, RNF20, RNF34, RNFT1, RNPEP, ROPN1, ROPN1B, RPA2, RPGRIP1, RPL26L1, RPL4, RPN1, RPP14, RPS27L, RPS5, RPS6KC1, RPS6KL1, RRAS, RREB1, RSPO1, RSPO3, RTKN2, RTL3, RTL8A, RTN4IP1, RUFY1, RUMY1, RUNX1T1, RUSC2, RYR2, SAAL1, SALL1, SAMD9, SAMD9L, SAMSN1, SAP18, SAP30BP, SAPCD2, SARM1, SART1, SAT1, SAV1, SBSPON, SCAMP1, SCAND1, SCAND3, SCAPER, SCFD2, SCG2, SCIN, SCMH1, SCN4A, SCN5A, SCN8A, SCNN1A, SCO1, SDC1, SDC4, SDCBP, SDCCAG8, SDHAF2, SDK1, SDSL, SEC13, SEC16A, SEC23B, SEC61B, SEL1L2, SELE, SELENOM, SELENOS, SELL, SEMA3C, SEMA3E, SEPSECS, SERF1A, SERINC5, SERPINB3, SERPINE1, SERPINE2, SERPINI1, SETD1B, SETD3, SETX, SEZ6L2, SF3A1, SF3A3, SF3B5, SFRP5, SFT2D1, SFT2D3, SFTA2, SFTPD, SFXN1, SGK1, SGO2, SH2B3, SH3BGR, SH3BP4, SH3GLB1, SH3KBP1, SH3RF3, SHCBP1, SHH, SHISA6, SHLD2, SHOX2, SHPK, SHTN1, SIAE, SIDT1, SIGLEC15, SIK3, SIRAL1, SIRAL2, SKA2, SKAP2, SKP2, SLAMF9, SLC12A8, SLC13A4, SLC13A5, SLC16A5, SLC16A7, SLC16A9, SLC22A16, SLC24A1, SLC24A3, SLC25A12, SLC25A15, SLC25A27, SLC25A37, SLC25A4, SLC26A9, SLC2A10, SLC2A5, SLC30A1, SLC30A7, SLC31A2, SLC35B1, SLC35F2, SLC38A1, SLC38A6, SLC38A9, SLC39A1, SLC39A10, SLC3A1, SLC40A1, SLC41A2, SLC44A2, SLC46A3, SLC49A4, SLC4A11, SLC6A16, SLC6A6, SLC7A11, SLC7A6, SLCO5A1, SLFN11, SLFN12, SLIT2, SLITRK3, SLITRK6, SLMAP, SLX4IP, SLX9, SMARCAD1, SMARCC1, SMARCD3, SMC6, SMCO4, SMDT1, SMIM10, SMIM19, SMIM26, SNAI3, SNCAIP, SNRNP35, SNRNP40, SNRPD3, SNTA1, SNTG2, SNTN, SNX20, SNX24, SNX6, SNX8, SOBP, SOD1, SOHLH2, SORBS1, SOST, SOX11, SOX13, SOX15, SOX17, SP100, SP8, SPAAR, SPARC, SPARCL1, SPATC1, SPCS1, SPDL1, SPECC1L, SPINK1, SPINK13, SPP2, SPRING1, SPRY2, SPRYD3, SPTLC2, SREBF1, SRGN, SRL, SRP19, SRP54, SRPK3, SRPX2, SRSF5, SSR1, SSR2, ST3GAL6, ST6GAL2, ST6GALNAC6, STAC, STARD13, STARD3NL, STARD9, STAU2, STBD1, STIL, STN1, STRADB, STRIP2, STUM, STXBP3, SUGP2, SULF2, SULT1B1, SULT1C2, SULT1E1, SUMF1, SUN2, SUPT16H, SUPT6H, SURF4, SUSD3, SVIL, SYBU, SYCE1, SYK, SYNC, SYNE1, SYNM, SYNPO, SYPL2, SYTL3, TAC1, TACO1, TADA3, TAF5L, TAFA4, TAGLN, TAOK3, TAS2R19, TBC1D1, TBC1D9, TBCA, TBX19, TBX2, TBXT, TCAIM, TCEA3, TCF7L1, TCHH, TCP11, TDP1, TDRD5, TDRD7, TEAD3, TEFM, TEN1, TENT4B, TENT5B, TERF1, TESK1, TESMIN, TFAP2B, TGFB1I1, TGM6, TGOLN2, THBS2, THBS4, THEMIS, TICAM2, TIMM23, TIMM44, TIMP4, TIPE2, TJP2, TLE2, TLR1, TLR2, TLR7, TLX1, TM2D2, TM4SF18, TM6SF1, TMBIM6, TMCO1, TMED10, TMED3, TMED4, TMED9, TMEM106A, TMEM141, TMEM158, TMEM163, TMEM177, TMEM181, TMEM216, TMEM234, TMEM242, TMEM245, TMEM248, TMEM258, TMEM273, TMEM33, TMEM35A, TMEM39A, TMEM47, TMEM50A, TMEM50B, TMEM52B, TMEM59, TMEM60, TMEM70, TMEM71, TMEM74, TMEM8B, TMEM9B, TMSB15A, TMX4, TNFAIP6, TNFRSF21, TNFSF11, TNFSF12, TNFSF4, TNFSF8, TNMD, TNNC1, TNNT3, TOPBP1, TOR1B, TOR3A, TOX, TP53INP2, TPBG, TPD52L1, TPH1, TPM2, TPMT, TPO, TPPP, TPRG1L, TPST1, TPST2, TRA, TRABD2B, TRAFD1, TRAM1L1, TRARG1, TRAT1, TRHDE, TRIAP1, TRIB2, TRIM22, TRIM27, TRIM29, TRIM52, TRIP13, TRNP1, TRNT1, TRO, TRPM3, TSHZ1, TSPAN1, TSPAN11, TSPAN13, TSPAN31, TSPAN33, TSPAN4, TSPAN6, TSPAN8, TSSK6, TTC1, TTC17, TTC27, TTC32, TTK, TTLL11, TTLL7, TUBA8, TUBB6, TUBG1, TUFT1, TXK, TXNDC12, TXNDC8, UBAC2, UBE2T, UBP1, UBXN2A, UBXN8, UCHL5, UFD1, UGGT2, UIMC1, UNC13C, UPB1, UPK3B, UROS, USP14, USP47, USP7, UTP18, VANGL1, VASN, VAV3, VBP1, VCL, VDAC2, VEGFD, VEZF1, VIPR1, VIPR2, VIT, VKORC1, VLDLR, VMA21, VNN1, VNN2, VOPP1, VPS13D, VPS25, VSTM2A, VWA7, WAC, WASHC5, WBP4, WDR41, WDR77, WFDC1, WFDC3, WFS1, WIPF1, WIPF2, WIPF3, WIPI1, WNT11, WNT5A, WRAP73, WTIP, WWC3, WWOX, XCR1, XIAP, XK, XKR4, XRCC4, XXYLT1, YIPF1, YIPF2, YPEL5, ZBTB14, ZBTB16, ZC3HC1, ZCCHC18, ZCCHC3, ZCRB1, ZDHHC11, ZDHHC16, ZDHHC6, ZFPM2, ZFTA, ZIC2, ZKSCAN4, ZKSCAN7, ZMAT3, ZNF10, ZNF101, ZNF136, ZNF200, ZNF219, ZNF251, ZNF281, ZNF34, ZNF343, ZNF385B, ZNF385D, ZNF394, ZNF438, ZNF469, ZNF516, ZNF540, ZNF550, ZNF557, ZNF615, ZNF638, ZNF671, ZNF703, ZNF750, ZNF75D, ZSCAN25, ZSCAN31, ZUP1, ZW10
